Paper: PMC2615787
Gene lists read by software from the paper's tables and supplementary files (Rummagene). Names were converted to human gene symbols, whatever the organism studied; row order is not kept.

Column: 1471-2164-9-547.nxml--Codon
Caption: -2.5°C, while Exig_2537 was down regulated at -2.5°C and slightly up-regulated at 10°C and **4**  Codon usages and amino acid frequencies per 1000 of E. sibiricum 255-15 genome and alpha-amylase proteins (Exig_1739 and Exig_2537)GCAGCCGCGGCTTGCTGTGACGATGAAGAGTTCTTTGGAGGCGGGGGT
Genes (9): GAA GCA GCG GGCT GLS GLYAT GUCY2C QPCT TGM2
